Source: Rummagene, which extracts columns of genes from supplementary tables. Genes are given as human symbols even where the study used another organism, and not in the table's order.

Genes (34): ATAD2, AURKB, CCNB1, CCNB2, CCT5, CDC20, CDC45, CDK1, CKAP5, CKS2, ELAVL1, ESPL1, FEN1, FOXM1, H2AZ1, KIF20A, MAD2L1, MCM2, MCM7, MELK, NCAPD2, NUP205, PCNA, PRC1, RAD51AP1, RFC4, RNASEH2A, RRM1, RRM2, TGIF2, TOP2A, TRIP13, TTK, UBE2C
Column: nihpp-2023.06.15.544840v1.pdf-2-TPX2; NIHPP2023.06.15.544840v1-supplement-1.pdf-1-TPX2
Caption: polar chromosomes produce 7.8 mis-segregations based on quantitative immunofluorescence imaging of polar centromere foci (**Supplemental Figure 1A**)

Genes (34): ACTL6A, ASF1B, AURKA, CDC6, CDCA3, CDCA8, CEP55, CMAS, CTPS1, DHCR7, DKC1, ECT2, EZH2, GPI, H2AX, HDGF, KIF4A, LSM4, MCM10, MTCH2, NCAPG2, NCAPH, NDUFAB1, NEK2, NEMP1, NXT1, OIP5, PBK, PTTG1, RAD21, SRSF2, UNG, ZWILCH, ZWINT
Column: nihpp-2023.06.15.544840v1.pdf-2-MSH6; NIHPP2023.06.15.544840v1-supplement-1.pdf-1-MSH6
Caption: polar chromosomes produce 7.8 mis-segregations based on quantitative immunofluorescence imaging of polar centromere foci (**Supplemental Figure 1A**)

Genes (34): AKT3, ANO10, ANTXR1, ATP6V0E1, ATXN1, B4GALT2, BASP1, BHLHE40, BLVRA, CALU, CAP1, CAST, CAV1, CLIC4, CTSL, CYB5R3, ELOVL1, EMP3, FKBP14, FN1, FST, GNA12, GOLT1B, HECTD3, HEG1, HOMER3, IGFBP3, IL6ST, ITCH, LEPROT, LGALS1, LIMA1, P3H1, P3H2
Column: nihpp-2023.06.15.544840v1.pdf-2-AHCYL1; NIHPP2023.06.15.544840v1-supplement-1.pdf-1-AHCYL1
Caption: polar chromosomes produce 7.8 mis-segregations based on quantitative immunofluorescence imaging of polar centromere foci (**Supplemental Figure 1A**)

Genes (34): EMC3, MED8, MMP2, MOK, MUL1, MYO10, NAGK, NR1D2, NRIP3, P4HA2, PKIG, PLOD2, PMP22, POFUT2, POMGNT1, PRKAR2A, RHOC, RRAGC, SEC22B, SERPINB8, SPAG9, SQSTM1, TIMP2, TRIM16, TRIO, TUBB2A, VEGFC, VIM, WASL, YIPF5, YKT6, ZBTB38, ZCCHC24, ZMPSTE24
Column: nihpp-2023.06.15.544840v1.pdf-2-LPP; NIHPP2023.06.15.544840v1-supplement-1.pdf-1-LPP
Caption: polar chromosomes produce 7.8 mis-segregations based on quantitative immunofluorescence imaging of polar centromere foci (**Supplemental Figure 1A**)

Paper: PMC10312700
